Paper: PMC7770346
Gene lists read by software from the paper's tables and supplementary files (Rummagene). Names were converted to human gene symbols, whatever the organism studied; row order is not kept.

Column: mmc2.docx-0-gene
Caption: Supplementary Table S2
Genes (32): ABCA1, ADAMTS9, APOE, ARMS2, C2, C3, CETP, CFB, CFH, COL10A1, CX3CR1, CYP46A1, ERCC6, GDF6, GLI3, GSTP1, HERPUD1, KCTD10, NECTIN2, NOTCH4, PLA2G12A, REST, SERPINF1, SERPING1, SLC16A8, SLC44A4, SOD2, SYN3, TGFBR1, TLR3, TNXB, TYR

Column: mmc1.docx-0-Supplementary_Table_1_The_AMD_studies_with_basic_information_in_international_journals_4
Caption: Supplementary Table S1
Genes (30): ABCA1, ADAMTS9, APOE, ARMS2, C2, C3, CETP, CFB, CFH, COL10A1, CX3CR1, ERCC6, GLI3, GSTP1, HERPUD1, KCTD10, KDR, NOTCH4, PLA2G12A, REST, SERPINF1, SERPING1, SLC16A8, SLC44A4, SOD2, TGFBR1, TLR3, TNXB, TYR, VEGFA
